Paper: PMC6760591
Gene lists read by software from the paper's tables and supplementary files (Rummagene). Names were converted to human gene symbols, whatever the organism studied; row order is not kept.

Column: 41366_2019_405_MOESM4_ESM.docx-0-Supplementary_Table_1_Association_of_the_individual_candidate_SNPs_with_baseline_and_10-year_follow-up_BMI_Obesity_Overweight_1
Caption: Supplementary Table 1. Association of the individual candidate SNPs with baseline and 10-year follow-up BMI/Obesity & Overweight
Genes (11): FTO, PCSK1, MC4R, GP2, PAX6, MAP2K5, KCNQ1, BDNF, SEC16B, ITIH4, GNPDA2

Column: 41366_2019_405_MOESM5_ESM.docx-0-Supplementary_Table_2_Association_of_sleep_duration_and_selected_SNPs_GPS_1
Caption: Supplementary Table 2. Association of sleep duration and selected SNPs/GPS
Genes (6): MC4R, FTO, GNPDA2, MAP2K5, PCSK1, BDNF
